Paper: PMC8334389
Gene lists read by software from the paper's tables and supplementary files (Rummagene). Names were converted to human gene symbols, whatever the organism studied; row order is not kept.

Column: ibj-25-226.nxml--Unnamed_2
Genes (19): PML, ABCE1, NUCLEOLIN, NEDD4, PTK2, STAT1, STAT3, JAK1, DLC1, SNAP25, YAP1, NGFR, BECN1, PFDN1, ATP6V1A, MCAT, NCAM1, HSPA1A, PTPN4
